Paper: PMC12647821
Gene lists read by software from the paper's tables and supplementary files (Rummagene). Names were converted to human gene symbols, whatever the organism studied; row order is not kept.

Column: 41467_2025_65978_MOESM4_ESM.xlsx-1a-Fig_1a_Relative_mRNA_levels_of_all_FGF_family_members_in_renal_tissues_from_db_db_mice; 41467_2025_65978_MOESM4_ESM.xlsx-1b-Fig_1b_Relative_mRNA_levels_of_all_FGF_family_members_in_renal_tissues_from_and_STZ-induced_diabetic_mice
Genes (16): FGF1 FGF10 FGF16 FGF17 FGF18 FGF2 FGF21 FGF22 FGF23 FGF3 FGF4 FGF5 FGF6 FGF7 FGF8 FGF9
